Paper: PMC7694626
Gene lists read by software from the paper's tables and supplementary files (Rummagene). Names were converted to human gene symbols, whatever the organism studied; row order is not kept.

Column: jcm-09-03577.nxml--Antigen
Caption: the surface of plasma cells (Figure 2) and have been used for CAR-T design (**Table 1**)  Summary of potential targets for CAR T-cell development including patterns of expression and reference to ongoing/planned clinical trialsBCMACD38 (Syndecan 1)GPRC5DSLAMF7CD19NKG2D
Genes (5): SLAMF7, TNFRSF17, CD19, GPRC5D, KLRK1
